Paper: PMC9515386
Gene lists read by software from the paper's tables and supplementary files (Rummagene). Names were converted to human gene symbols, whatever the organism studied; row order is not kept.

Column: NIHMS1828337-supplement-Table_S4.xlsx-DNA_damage_response_genes-DDR_Genes
Caption: downregulated in IDH-mutant gliomas compared with those associated with unrelated cellular processes (Figure S8F–S8I, **Table S4**)
Genes (69): AEN, AURKB, BATF, BCL2A1, BCL3, BLM, BRCA2, BRIP1, BUB1, BUB1B, CCNB1, CD44, CD74, CDC45, CDC6, CDK1, CDK2, CDKN1A, CENPF, CHEK2, CLSPN, CRIP1, DTL, DYRK3, E2F1, E2F7, E2F8, ELL3, EME1, EPHA2, FANCD2, FBXO4, FOXM1, GADD45A, GINS1, GINS2, GINS4, GTSE1, HIC1, HIPK2, HMOX1, MAD2L1, MAEL, MCM2, MUC1, NDC80, PCNA, PIK3R1, PLA2R1, PLK1, PLK3, PYCARD, RAD51, RPS6KA6, SFN, SFRP2, SIRT1, SMYD2, SNAI1, SNAI2, SOX4, SP100, TNFRSF1A, TP63, TP73, TRIP13, TTK, TWIST1, ZWILCH
